Paper: PMC11971168
Gene lists read by software from the paper's tables and supplementary files (Rummagene). Names were converted to human gene symbols, whatever the organism studied; row order is not kept.

Column: 277_2025_6222_MOESM1_ESM.docx-0-AmpliSeq_Illumina_Myeloid_Panel_DNA_1
Genes (21): RUNX1, ASXL1, GATA2, DNMT3A, EZH2, ABL1, FLT3, BCOR, PHF6, IDH1, HRAS, CALR, KIT, ETV6, BRAF, CEBPA, IKZF1, CSF3R, IDH2, CBL, JAK2

Column: 277_2025_6222_MOESM1_ESM.docx-0-AmpliSeq_Illumina_Myeloid_Panel_DNA_2
Genes (19): SH2B3, TP53, SETBP1, SRSF2, RB1, PRPF8, STAG2, ZRSR2, WT1, MYD88, NRAS, KRAS, NPM1, PTPN11, MPL, SF3B1, U2AF1, TET2, NF1

Column: 277_2025_6222_MOESM1_ESM.docx-0-Custom_designed_panel_DNA_1
Genes (20): SMC1A, NOTCH1, NOTCH2, SBDS, TET1, ATM, BCORL1, ATRX, KDM6A, JAK3, SMC3, KMT2A, RAD21, CUX1, APC, PTEN, SPEN, DDX41, KMT2D, FBXW7

Column: 277_2025_6222_MOESM1_ESM.docx-0-Custom_designed_panel_DNA_2
Genes (19): PTPN11, SAMD9, UBA1, MECOM, ERCC6L2, STAT3, ETNK1, ABL1, CTCF, ALAS2, GNB1, SAMD9L, RIT1, FLT3, CBL, PIGA, PPM1D, CBFB, GATA2

Column: 277_2025_6222_MOESM1_ESM.docx-0-AmpliSeq_Illumina_Myeloid_Panel_RNA_1
Genes (15): FUS, EGFR, KMT2A, CREBBP, ETV6, BCL2, HMGA2, JAK2, FGFR2, CCND1, ALK, FGFR1, ABL1, BRAF, MECOM

Column: 277_2025_6222_MOESM1_ESM.docx-0-AmpliSeq_Illumina_Myeloid_Panel_RNA_2
Genes (14): PDGFRA, TFE3, MLLT3, NTRK3, RBM15, RARA, MYH11, MET, MYBL1, PDGFRB, RUNX1, MLLT10, NUP214, TCF3
